Gene lists read by software from the paper's tables and supplementary files (Rummagene). Names were converted to human gene symbols, whatever the organism studied; row order is not kept.

Genes (11): RECQL4 LRP1B PRDM1 FOXL2 E2F3 PMS1 KMT2A BCOR ATRX ETV1 FLCN
Column: 432_2022_Article_4076.nxml--Gene
Caption: (NGS) through a 599-gene panel (ChosenMed Technology [Beijing] Co. Ltd, Beijing, China) on August 1**2**  Germline mutations in the patientATRXBCORE2F3ETV1FLCNFOXL2KMT2ALRP1BPMS1PRDM1RECQL4

Paper: PMC9349100
